Paper: PMC12380595
Source: Rummagene, which extracts columns of genes from supplementary tables. Genes are given as human symbols even where the study used another organism, and not in the table's order.

Column: 41375_2025_2695_MOESM2_ESM.xlsx-Table_S2-Unnamed_2; 41375_2025_2695_MOESM2_ESM.xlsx-Table_S2-Unnamed_21; 41375_2025_2695_MOESM2_ESM.xlsx-Table_S2-Unnamed_40
Genes (511): ABCA1 ABCC1 ABCC3 ABHD11 ABL1 ACACA ACE ACHE ACVR1 ADA ADAM10 ADH1A ADH7 ADK ADORA1 ADORA2A ADORA2B ADORA3 ADRA1A ADRA2A ADRB1 ADRB2 AGT AHR AKR1B1 AKR1C1 AKR1C3 AKT1 ALDH2 ALK ALOX5 ALOX5AP ANAPC1 ANPEP AR ARF1 ARHGEF1 ATM ATP1A3 ATR AURKA AURKB AVPR1A AVPR2 AXL BACE1 BAZ2B BCL2 BCL2L1 BCL6 BDKRB1 BIRC5 BLM BRAF BRD4 BRD7 BRD9 BRPF1 BTK CA1 CA2 CA7 CALM1 CAMKK2 CAPN1 CARM1 CASP1 CASP3 CASR CCL2 CCR1 CCR2 CCR5 CDA CDC42 CDC7 CDK1 CDK12 CDK2 CDK4 CDK6 CDK7 CDK8 CDK9 CECR2 CENPE CERK CERS1 CETP CFTR CHEK1 CHEK2 CHRM1 CHRNA3 CHRNA7 CLCN2 CLK1 CNR1 CNR2 COMT COX10 CPA1 CREBBP CSF1R CSNK1A1 CSNK1E CSNK2A1 CTSB CTSK CTSL CTSS CX3CR1 CXCR1 CXCR2 CXCR3 CXCR4 CYP17A1 CYP19A1 CYP1A2 CYP26A1 CYP2C9 CYP2D6 CYP51A1 CYSLTR1 DDC DDR1 DDX5 DGAT1 DHFR DHODH DKK1 DNMT1 DOT1L DPP4 DPYD DRD1 DRD2 DRD3 DRD4 DYRK1A DYRK1B EDNRA EGFR EHMT2 EIF2AK3 ELANE EP300 EPAS1 ERBB2 ERN1 ESR1 ESR2 EWSR1 EZH1 EZH2 F10 F7 FAAH FAS FCGR1A FDPS FFAR1 FFAR2 FGF2 FGFR1 FGFR3 FGFR4 FLT1 FLT3 FLT4 GAA GABRA1 GALK1 GAPDH GBF1 GCK GH1 GLS GNRHR GPR119 GPR183 GPX4 GRIN2A GRM1 GRM2 GRM3 GRM5 GSK3A GSK3B GSS GSTP1 GUCY1A2 H2AX HAT1 HCAR2 HCK HCRTR1 HDAC1 HDAC2 HDAC6 HDAC8 HDAC9 HHAT HIF1A HK1 HK2 HMGCR HPD HPGD HPRT1 HRH1 HSF1 HSP90AB1 HSPA2 HTR1A HTR1B HTR1D HTR2A HTR2C HTR3A HTR4 ICAM1 IDH1 IDH2 IDO1 IKBKB IKBKE IMPDH1 INPP5D INPPL1 IRAK1 ITK JAK1 JAK2 JAK3 JARID2 KCNH2 KCNJ8 KCNQ1 KCNT1 KDM1A KDM2A KDM4A KDM4B KDM4E KDM5A KDM6A KDM6B KDR KEAP1 KIF11 KIT KRAS L3MBTL3 LAP3 LCK LDHA LIMK1 LPAR1 LRRK2 LTA4H LYN MAOA MAOB MAP1LC3A MAP2K1 MAP2K5 MAP3K12 MAP3K5 MAP3K7 MAP3K8 MAP4K4 MAPK1 MAPK11 MAPK14 MAPK7 MAPK8 MAPKAPK2 MCL1 MDM2 MDM4 MELK MERTK MET METAP1 METAP2 MGLL MGMT MITF MKNK1 MMP1 MMP12 MMP13 MMP2 MPL MT-CO1 MT-CO2 MTNR1A MTNR1B MTOR MYC MYD88 MYH2 MYH7 MYLK NAE1 NAMPT NDUFAF1 NFE2L3 NFKB1 NISCH NOS2 NOS3 NOTCH1 NOX1 NR1D1 NR1I2 NR1I3 NR3C1 NR3C2 NR5A1 NSMAF NTRK1 NTRK2 NUDT1 ODC1 OPRD1 OPRL1 OPRM1 P2RX3 P2RX7 P2RY12 PADI1 PADI4 PAK1 PAK4 PARP1 PBK PCK1 PDE10A PDE2A PDE3A PDE4A PDE5A PDGFRA PDGFRB PDK2 PDPK1 PFKFB2 PFKFB3 PGGT1B PGR PI4KB PIK3C3 PIK3CA PIK3CB PIK3CD PIK3CG PIKFYVE PIM1 PIM3 PKM PLA2G5 PLAU PLCG1 PLK1 PLK4 PNP POLB POLR2A PORCN PPARA PPARD PPARG PPM1D PPP2CA PRDX1 PRKAA1 PRKCA PRKCB PRKDC PRMT3 PRMT5 PRMT6 PSMD1 PTGDR PTGDR2 PTGER2 PTGES PTGS1 PTGS2 PTK2 PTK6 PTP4A1 PTPN11 PYGL RAC1 RALA RARA RARB RARG RASAL1 REN RET RIPK1 RIPK2 RIPK3 ROCK1 ROCK2 RORB RORC RPL3 RPS6KA1 RPS6KB1 RPS6KB2 RRM1 RRM2 RXRA S100A9 S1PR1 SCD SCN10A SCN2A SCN5A SCN9A SCNN1D SERPINE1 SETD7 SGK1 SHH SIGMAR1 SIRT1 SIRT2 SLC12A2 SLC16A1 SLC16A7 SLC18A2 SLC2A1 SLC6A1 SLC6A3 SLC6A4 SLC6A9 SLC7A5 SMARCA2 SMO SMYD2 SMYD3 SPHK1 SPHK2 SRC SSTR1 SSTR4 STAT3 STK16 SUCNR1 SYK TACR1 TACR2 TBXA2R TCF4 TDO2 TEK TERT TGFBR1 TLR4 TLR7 TLR8 TNF TNFRSF10B TNFRSF1A TNFSF10 TNIK TNK2 TNKS TOP1 TOP2A TOP2B TP53 TPH2 TPO TPSAB1 TRHR TRIO TRPV1 TRPV4 TTK TUBB TXNRD1 TYK2 TYMS TYRO3 UBA1 UCHL5 UGCG ULK1 USP1 USP10 USP2 VCP VDAC2 VDR VKORC1 WEE1 WNK1 WNT1 WNT5A XDH XIAP XPO1 XRCC1 YES1

Column: 41375_2025_2695_MOESM2_ESM.xlsx-Table_S5-Supplemental_Table_5_Differentiatlly_expressed_genes_in_WT_THP1_cells_treated_with_CC-885_compared_to_control
Genes (206): AARS1 ABCB4 ACSL1 ADM2 AHR AKIRIN1 ALDH1B1 ALDH1L2 ANKRD28 ARID4B ARID5A ARIH1 ARMCX3 ASNS ATAD2B ATF3 ATF5 BBC3 BCL2L13 BCL6 BMP8B BRAF BRD2 BTG1 CARS1 CBX5 CCDC174 CCNL1 CCR2 CD55 CD83 CD93 CEBPB CHD2 COLGALT1 CPEB2 CPEB4 CREBBP CSNK1A1 CSRNP1 CSRNP2 CXXC5 DDIT3 DDIT4 DDX60L DNAJB2 DTNA DUSP16 DUSP8 EGR1 EIF1 ETV5 FAM53C FAM78A FEN1 FILIP1L FOXO3 GCC1 GEMIN4 GPT2 GTPBP2 H1-0 H1-10 H3-3B HECA HERPUD1 HRH1 IBA57 ICMT IER2 IL10RA IL1B INTS6 JUN JUNB JUND KDM6B KHDC4 KIAA0930 KLF2 KLF6 KMT2E LILRA2 LONRF3 LPCAT1 LRIF1 MAFB MAFF MAP1B MAP1LC3B MAP3K14 MCM2 MCM3 MED13 MEF2A MLEC MTMR10 MXD1 NAMPT NFAT5 NFE2L2 NFIL3 NFKB1 NIBAN1 NRP1 NSMAF OGFRL1 P2RX4 P2RY2 PAQR4 PCK2 PCYOX1 PEA15 PELI1 PHLDA1 PLA2G4C PLAUR PLEK PLEKHM2 PLIN2 PLK2 PNRC1 POMZP3 PPP1R15A PTGER4 PTGS2 PTPRE R3HCC1L RAPGEF6 RASSF1 RBM5 RELB RELT REV3L RHOB RIC1 RNF19B RPA1 RPRD2 RPS6KA2 RSRC2 SAT1 SDF2L1 SELPLG SERTAD1 SESN2 SIK3 SKP2 SLC22A15 SLC25A10 SLC38A2 SLC3A2 SLC9A1 SNRPD3 SPAG9 SPRED2 SQSTM1 STK40 TAGAP TARS1 TCF19 TET2 TFE3 TGIF1 THBD TIPARP TNFRSF10B TOX4 TP53BP2 TP53INP2 TRAF6 TRIB1 TRIB3 TRIM38 TRPS1 TSC22D2 TSC22D3 TUBB TUFT1 TXNIP UBALD2 UBAP1 UBL4A UCK2 UHRF1 ULBP1 ULBP2 UNG UTY VEGFA WDR47 WHAMM XBP1 YY1AP1 ZBTB10 ZBTB21 ZBTB43 ZC3H12C ZCCHC8 ZFAND3 ZFP36 ZNF274 ZNF335 ZNF697 ZRANB1 ZSWIM6

Column: 41375_2025_2695_MOESM2_ESM.xlsx-Table_S6-Unnamed_1
Genes (98): ABCE1 ACADVL ACTC1 ACTG1 ACTL6A ACTR2 AFG2B ATP1A1 B2M BLVRA BSG CAP1 CCT8 CDK1 CDK12 CHI3L1 CLEC11A CNOT1 COTL1 CTSD CTSG CYC1 DNPH1 DSTN EIF4H ETF1 FCGR2C GPX1 GRK2 GSTO1 H1-0 H2BC12 HCLS1 HLA-A HSD17B12 IPO9 ITGB2 KARS1 KDM1A KPNB1 LGALS1 LMAN1 LYZ MAPRE1 MARS1 ME2 MOGS MYO1G NAA15 NCLN NELFB NONO NPEPPS NPM1 PFKL PPT1 PRMT1 PRPS2 PRTN3 PSMB2 PSMB4 PSMD3 PTGES3 PUF60 RAB2A RAC1 RBM12 RBM3 RPL10 RPL17 RPL19 RPL22 RPL30 RPL35A RPL5 RPL7 RPN2 RPS27 S100A11 S100A8 SART3 SCAMP3 SEC61B SFXN3 SORD SSBP1 SULT1A1 THRAP3 TOP1 TPD52 TPM4 TSPO TUBA8 TXNRD1 UGGT1 VDAC2 XPNPEP1 YTHDF2

Column: 41375_2025_2695_MOESM2_ESM.xlsx-Table_S7-Unnamed_1
Genes (92): ABCE1 ACAT2 ACIN1 ACO2 ACTA1 ACTC1 ACTG1 AIP ALDH1B1 ANXA4 ARHGDIB B2M BLVRA CAP1 CCT8 CDC5L CHI3L1 CLEC11A CNOT1 CPSF7 CRTAP CSNK2A1 CSTB CTSG CYB5R3 DAD1 DDB1 DDX3Y DNM1L DPP3 DSTN EIF5 EIF5A ELF1 EPB41L2 ETF1 ETFA FBP1 FKBP4 GLIPR2 GOT1 GPX1 GSN H2AC6 H2AX HDLBP HNRNPAB IARS2 INPP5D IPO9 LARP1 LMAN1 LPCAT2 LRPPRC LYPLAL1 MARS1 MNDA NCLN NELFB NOP56 PRPF3 PRTN3 RANBP1 RPL18 RPN2 RPS25 RRM1 S100A9 SAMM50 SARS1 SCAMP3 SEC61B SEPTIN6 SH3BGRL SLC3A2 SNRPD1 SORD SQOR SRRT SUCLA2 SUCLG2 SUPT16H TCERG1 TUBA4A TUBB6 TUBB8 TUBG1 USO1 USP5 VPS4B YTHDF2 ZC3HAV1
